Gene lists read by software from the paper's tables and supplementary files (Rummagene). Names were converted to human gene symbols, whatever the organism studied; row order is not kept.

Genes (33): ANKRD1, BAD, BAX, BBC3, CCL2, CCN1, CCN2, CDKN1A, CLDN1, COL1A1, COL4A1, COL6A1, CSF2, CTNNB1, CXCL2, DDB2, FLT1, FN1, GAPDH, HPRT1, ICAM1, IL6, ITGA1, ITGB1, ITGB2, KDR, LAMA5, LAMC1, OCLN, PCNA, VCAM1, VCL, YAP1
Column: mmc1.pdf-3-Gene

Paper: PMC12757608
